Paper: PMC12030497
Source: Rummagene, which extracts columns of genes from supplementary tables. Genes are given as human symbols even where the study used another organism, and not in the table's order.

Column: pharmaceutics-17-00423.nxml-Table_2-Corresponding_CYP_Metabolic_Enzymes; pharmaceutics-17-00423.nxml-Table_6-CYP_Isoform
Genes (7): CYP1A2, CYP3A4, CYP2A6, CYP2C9, CYP2C19, CYP2C8, CYP2D6
